Gene lists read by software from the paper's tables and supplementary files (Rummagene). Names were converted to human gene symbols, whatever the organism studied; row order is not kept.

Genes (50): CHEK2 CBL PIK3CA DNMT3A BCOR PBRM1 MAP3K13 FANCG TSC2 SPEN MLH1 KDM5A RB1 CDC73 MCL1 SMARCB1 AURKA TP53 PTEN EGFR VHL ERBB2 MSH2 CREBBP NOTCH1 NF1 APC MSH3 ERBB4 BCL2 BRCA1 RET PMS2 NOTCH3 KDM6A RNF43 NTRK2 MAP2K4 ATR ATM ARID1A BRCA2 MEF2B INPP4B BRAF MEN1 EP300 CIC FUBP1 STAG2
Column: CAS-116-271.nxml-TABLE_1-Gene

Paper: PMC11711056
